Paper: PMC6350566
Source: Rummagene, which extracts columns of genes from supplementary tables. Genes are given as human symbols even where the study used another organism, and not in the table's order.

Column: IJE2019-9651380.nxml--Common_differentially_expressed_genes
Caption: As shown in Figure 1 and **Table 1**  The common differentially expressed genes in GSE27155 and GSE53072 datasets. Note: bold and italic data indicate genes in the phagosome and NF-kappa B signaling pathway, respectively. Bold-italic data indicates the common gene in the phagosome and NF-kappa B signaling pathwayRAP2CIRAKIFLNATAGLN2C3AR1TYMSWIPF1OSMRKIF4A
Genes (20): RGS5, PEBP1, FGFR2, OGDHL, ECHDC2, NEBL, RAP1GAP, SELENBP1, RGS16, MAN1C1, TMT1A, ABLIM1, HHEX, MTARC2, IFT88, PLPP3, ALDH9A1, PBX1, MTARC1, GLB1L2

Column: IJE2019-9651380.nxml--Unnamed_1
Genes (22): SORBS2, LRP2, ZBED2, KCNJ16, PDE8B, CIRBP, BCAM, SNTA1, TXNL1, RAB17, ACADL, LIMCH1, HGD, TLE2, HOPX, ACOX2, PAX8, PTPRM, INPP5J, CBX7, PPARGC1A, CA4

Column: IJE2019-9651380.nxml--Unnamed_2
Genes (20): SALL1, SORD, CLN5, HLF, PPP1R13B, SAV1, RCBTB1, NAP1L2, GATM, TSHR, CKB, ABAT, DUOX2, DAPK2, ALDH3A2, CRABP1, WASF3, DUSP14, CDH16, DUOX1

Column: IJE2019-9651380.nxml--Unnamed_3
Genes (19): HSD17B4, SLC26A4, EPHX2, TMEM243, CLIC3, GPRASP1, TJP2, MTCH1, HSD17B8, TG, ALDH1A1, BSPRY, MYLIP, KHDRBS2, FOXE1, LMBRD1, EPHB6, NTRK2, RGN

Column: IJE2019-9651380.nxml--Unnamed_4
Genes (17): S100A11, CD53, IFI16, YARS1, S100A10, FCER1G, LAPTM5, AIM2, DPYD, GPSM2, PTPRC, C1QA, CLIC4, CDC20, GNAI3, DTL, MTMR11

Column: IJE2019-9651380.nxml--Unnamed_5
Genes (17): FOXM1, CD163, ZWINT, PPP1R14B, FEN1, LYZ, MS4A6A, ASPM, KIF14, RHOG, NNMT, LPXN, CTSC, MICAL2, MS4A4A, LBR, ARID5B

Column: IJE2019-9651380.nxml--Unnamed_6
Genes (19): RACGAP1, SEC23A, NUSAP1, ALOX5AP, PKM, TOP2A, CHSY1, KPNA2, RECQL, PNP, COL1A1, EVI2A, CORO1C, CIT, BAZ1A, ANXA2, RNASE6, SLC16A3, PRC1

Column: IJE2019-9651380.nxml--Unnamed_7
Genes (22): MCM6, TPM4, TYROBP, FAP, ACTR3, ADGRE5, AP2S1, RND3, MTHFD2, PLIN3, EMP3, RAB31, DDX39A, SLC20A1, PXDN, COL3A1, COLGALT1, PMAIP1, RRM2, VASP, BST2, TMSB10

Column: IJE2019-9651380.nxml--Unnamed_8
Genes (19): TOPBP1, CTSA, ADRM1, SLC1A3, BASP1, H2AZ1, UBE2C, TPX2, B4GALT5, COL5A2, COL6A3, SMC4, RAC2, HCLS1, GNL3, YWHAH, LGALS1, CD86, CDC25B

Column: IJE2019-9651380.nxml--Unnamed_9
Genes (16): TNFRSF21, CCNB1, TGFBI, TNC, PLP2, TTK, MCM4, TMEM176B, VCAN, RAB32, LHFPL2, UPP1, EIF4EBP1, SLC36A1, LMNB1, CLIC1

Column: IJE2019-9651380.nxml--Unnamed_10
Genes (8): C3AR1, KIF4A, TYMS, FLNA, WIPF1, RAP2C, TAGLN2, OSMR
